Paper: PMC8415381
Gene lists read by software from the paper's tables and supplementary files (Rummagene). Names were converted to human gene symbols, whatever the organism studied; row order is not kept.

Column: supp_gr.275472.121_Supplemental_Table_S3.xlsx-SuppTable1-Supplementary_Table_1_ChIP-seq_QC_for_PCRP_antibodies_tested_inHCT116_cells
Caption: Supplemental Material
Genes (69): RNF20 BRPF1 CBX3 MED4 SMARCAL1 SMARCC2 MED21 MLLT10 USP7 BRWD1 SMAD4 SMARCB1 NFE2L2 BMI1 PCGF6 EZH2 CBX1 MED7 MEN1 SMAD2 RCOR2 BRD9 KDM1A HSF2 HSF1 NRF1 SIRT1 BACH1 BRD1 HMG20B MED22 DCP2 PRDM2 TEAD4 GTF2H2C PRDM1 YEATS2 CXXC1 DNMT3A TCEAL8 JAZF1 MED30 DNMT3L TRIM24 SMARCC1 PRDM4 SCML4 MED6 NSD2 YEATS4 SNAPC4 PCGF3 TEAD3 RCOR3 SKIL GTF2F2 SMARCE1 LDB1 GTF2H2 CIZ1 BRD3 MLLT3 DPF1 SMARCD1 MED8 FOS CBX5 MED1 MED9

Column: supp_gr.275472.121_Supplemental_Table_S5.xlsx-SampleStats-Target
Caption: Supplemental Material
Genes (42): THAP7 ZNF143 ZFAT FOXO3 FOXM1 USF2 STAT1 MAFG THAP5 STAT3 USF1 MAX FOXA1 DCP2 YY1 NFIA ZNF354B MEF2D FOS KLF1 MEN1 KLF16 KLF7 GABPA NAB2 THAP4 FOXA2 CTCF STAT5A BATF2 KLF14 HOXB2 HOXB5 NRF1 DRAP1 FEZF2 MEIS2 YY2 MLLT3 HOXB9 FOXP3 BCL11A

Column: supp_gr.275472.121_Supplemental_Table_S4.xlsx-SuppTable3-Supplemental_Table_3_List_of_PCRP_Antibodies_validated_by_motif_enrichment_analysis_in_peaks_from_ChIP-based_genomic_assays
Caption: Supplemental Material
Genes (45): SMARCC1 PPP1R10 STAT5A USF1 ATAD2 HLF HSF1 ESR1 MEF2D ZKSCAN1 BACH1 SMARCC2 YY1 KLF16 GATA4 DCP2 NSD2 NRF1 SIX5 TEAD4 THAP5 ELK1 HMGB1 USF2 SMAD2 HNF4A ZNF550 NFIA STAT3 NMI MEIS2 FOS GRHL2 SIRT2 ZNF143 PRDM4 MEN1 GABPA JAZF1 DDIT3 ZNF212 ZZZ3 MXD3 PPARA TCEAL8

Column: supp_gr.275472.121_Supplemental_Table_S6.xlsx-SuppTable5-Supplementary_Table_5_Supernatants_concentrated_and_then_examined_by_STORM
Caption: Supplemental Material
Genes (41): GRHL1 NFIA MEF2D FOSB LHX2 ZNF354B ZFAT KLF16 NAB2 PBX1 ZCCHC7 NPM3 ZNF581 SMAD2 BRPF1 STAT5A PRRX2 USP13 BRD1 NFYC PRDM16 HOXB2 NRF1 THAP9 TFCP2 ZNF543 USF1 DIS3 MEN1 ZNF2 SIRT2 MLXIP GLI1 MED4 GTF2H2C LCORL ZBTB14 KLF14 THAP5 RXRG TCEAL8

Column: supp_gr.275472.121_Supplemental_Table_S8.xlsx-Sheet1-Supplementary_Table_S7_Protein_and_DNA_sequences
Caption: Supplemental Material
Genes (32): FOXM1 SOX2 PAX3 YY1 BACH1 HESX1 CEBPB GATA4 FOXI1 NRF1 RUNX2 NKX2-5 FOXN1 SPIC FOXL1 VENTX SMAD2 FOXR1 FOXA3 MYCN HNF4A POU5F1 PBX4 MYCL ZNF143 EBF1 USF1 KLF1 ZNF200 SMAD3 PBX1 ESR1

Column: supp_gr.275472.121_Supplemental_Table_S2.xlsx-SampleStats-Target; supp_gr.275472.121_Supplemental_Table_S2.xlsx-ReplicateStats-Target
Caption: Supplemental Material
Genes (681): MESP1 TADA2B MLX DMRTB1 YBX1 MEF2C MED1 MAFG RBSN KLF16 YEATS4 LHX4 FOXP3 SOHLH1 ZNF296 ETV7 EIF4A2 ZNF232 KLF15 SLC30A9 ZNF444 ZNF230 JUNB NPM3 THAP10 GMEB1 ZNF81 ONECUT1 ZNF623 EIF2S1 NFIX CBX3 ZMYM3 BCL6 NR2E3 ZNF584 IRX5 RFX3 E2F8 PARP11 HOXB2 HINFP DNMT3L ZNF697 ZNF222 SMARCD1 TBX4 UBE3A ATF7 NR1H3 SP140 NACC2 RFXANK HOXC8 ZNF550 RELA CIZ1 PHF7 ZNF524 ZNF165 CBX1 METTL21A SMAD1 SLC25A24 HMGB1 MEIS2 SOX8 ZNFX1 HMG20B ESRP2 ZSCAN26 NR1D2 STAT3 ASF1A HDGFL2 NFKB1 ZFP90 FOXA3 ZC3H7A SP5 PPARA MXD4 THAP7 HOXD9 SCAND1 VDR POU6F1 DNMT3A CSTF2 NAB2 SIRT1 MAP3K7 NR2F2 GRHL2 ZNF496 KLF17 CELF4 PHF10 TRIM28 NFYC U2AF1 SNAPC4 SIRT3 NACC1 MXD3 ZFP3 COPS3 SOX5 SRRT ZNF583 PCGF3 GTF2I DAXX BRD9 ZNF212 DCP2 GTF2H2 SRY ARNT RXRG ZNF385B ETS1 ZNF280A CSTF2T NFYB CTBP1 PBX4 ZFAT FOXL1 DMTF1 PKNOX2 ZFYVE19 FOXC2 ZBTB48 PRDM1 LHX2 PRDM2 PHF19 SCML4 TFAP2D OTX2 ZBTB16 SKIL GATA4 ZZZ3 PCGF6 SMAD4 HAND1 THAP5 YY2 ZSCAN12 HOXB5 CREB5 ERG SNW1 DDIT3 CREB3L1 MLLT10 DDX41 PPP5C YEATS2 ORC1 ZNF585B G3BP2 ZSCAN2 GTF2IRD2 ASCL4 TP53 HAND2 NFIL3 RAX ZMAT4 ZKSCAN8 CEBPE ZNF485 NANOGP8 NR1H2 PGBD1 PPARD ZNF384 MIS18BP1 LEUTX SMAD9 ZNF543 GTF2F2 ZKSCAN3 GTF2H1 ESRRB USP16 ARID3A NR1D1 IRF3 INSM1 ZBTB17 ELK1 HMGA1 ZNF846 SOX12 BATF HDAC8 HSF1 HHEX HOPX RBBP5 ELF2 ZNF784 MORF4L1 MAFB ZNF200 MLXIP SMAD7 KLF1 CBX2 BACH2 ZNF689 SRF PLXNB1 HDAC6 SHARPIN HOXB6 CDC5L HES3 ZBTB39 TBXT RCOR3 HSF5 ZNF648 ZNF174 CEBPB ANAPC2 HDGF RPRD1A ZNF335 ZNF358 BMAL1 PAX3 NR5A2 MLLT3 ESR1 BRWD1 ZNF24 KHDRBS1 ZBTB37 TGIF1 CEBPZ PHF21B TSC22D1 MYO1B DPRX ZNF783 FOXP4 SOX13 ZIC2 MEIS3 ZNF217 HMGN1 ZNF134 RNF113B MYOG JADE1 EEA1 GTF2A1 PUM2 PRMT7 GLI1 CARM1 PROX1 TFAP2C HNF4A RCOR2 ZNF341 HDAC7 NFKB2 FEZF2 MED6 ZNF263 THAP9 MEF2A ZNF804A ZBTB5 TRIM27 SPIC ZNF770 RARB ZBED3 ZNF75A ARID2 GABPB1 BATF3 ZBTB2 ZNF488 ESRRG CREBL2 KLF12 CASP8AP2 ZBTB46 BACH1 DRAP1 ELF1 TAF10 ANKZF1 UBR2 FOSL1 ZNF239 DEAF1 SAMD4B NKX3-1 ZNF696 TBX19 CCAR2 ZNF654 ZNF8 VENTX SMAD3 RIOX2 ZBTB32 SMARCC2 ZNF704 SFMBT2 FOXA2 HELLS GTF2B SSBP4 ZNF197 ID1 SHOX ZIM2 NRF1 KLF10 NR5A1 HMX3 MEF2D PUM1 ID2 ATAD2 ZHX2 SIRT6 DVL2 IKZF1 ZNF574 ING1 ING4 TEAD3 ZBTB7B PAX2 NFIA TERF1 MEF2B KLF14 CC2D1A EHMT2 EBF1 PAX9 ZFP28 STN1 NEUROG3 SOX2 ZBTB25 HMGN5 STAT4 ZBTB14 ZNF608 STAT6 NFATC3 BRD1 ZFPM2 STAT5B NFATC1 DLX3 ZNF18 PRDM7 JUP STAT1 EIF4E CPEB3 HOXB9 SMARCE1 GLIS3 GTF2H2C FLI1 ZFP92 SNAI3 KDM8 ZNF7 ZNF264 HEYL ZNF143 POGZ TERF2IP HESX1 RUVBL1 SIN3B ESRRA ZNF48 TGIF2LX PRDM4 ZBTB24 BMI1 HLF BATF2 NEDD4L FOS GCM2 MED21 SOX3 FOXL2 HIF3A ZNF98 DACH1 MED8 ZC3H15 UBQLN2 FOXB2 PRDM8 LHX5 IGF2BP1 SIX5 ZCCHC7 ID4 L3MBTL4 ZNF428 SET ZNF207 FOXN1 GBX1 RPS6KA5 RNF2 PBX1 ZNF556 ZNF324 ZBTB7C HSF2 FOXM1 KHDRBS3 DBX2 ZNF792 NKX2-5 ZNF830 ATRX TFAP2A BSX FOXI1 CLOCK ZSCAN5A ZNF683 RUNX2 DVL3 ZNF333 NFE2L2 HOMEZ JAZF1 PAWR ZNF23 TSC22D4 ZNF397 SP110 NR2F1 ABTB1 WDR5 ZFP41 DIS3 BOLA3 TOX3 CXXC1 HEY2 DRGX ECD WDHD1 LCOR POU5F1 MAT2B RFX2 ZSCAN21 AKNA RXRA ZNF503 MAFF STAT2 BCL11A E2F6 PPP1R13L HDAC1 MZF1 OVOL2 ZNF526 ZNF483 ZNF549 KLF5 ZBTB3 SATB1 ZEB2 LCORL ZMAT2 PROX2 GABPA ZIC1 USP7 MYOD1 ZNF354A EIF4A3 CDX2 SFMBT1 ZUP1 GRAMD4 PRMT6 NR3C2 ZNF408 LRRFIP1 MBD2 USF1 IRF2 ZNF548 PRRX2 RORA TERF2 CBFB TADA2A TFAP2B PPP1R10 CELF6 EDF1 THRB CREB3L4 PRDM5 CREB1 TRIM24 ZNF800 HES1 SIRT5 RFX5 DGCR8 FOXO3 YBX2 ZSCAN25 IRF9 ZNF155 SIRT2 ZNF410 ZNF598 RFX6 GTF2E1 RBMS2 NCOA1 FOXR1 ZNF277 TARBP2 TADA3 ZXDC ATF2 HMGXB4 ONECUT2 SMARCB1 ARNT2 ELF3 NSD2 THAP4 MXI1 MED4 ZBTB18 SCML2 ZNF157 SCRT1 EZH2 CTBP2 SCX ZBTB22 CBX5 YBX3 MAX TCF25 SOX9 RHOXF2 BHLHA9 TDRKH ISL1 STAT5A SMARCC1 PAX5 ZNF639 RELB ZNF581 HDGFL1 NINJ2 ZHX3 NCOA3 MESP2 ZBED1 DDX43 SMAD2 NAP1L5 KDM1A ZSCAN23 ZNF438 NEUROD2 TRDMT1 SETD6 FOSL2 TAX1BP1 ZSCAN22 PRKRA NMI TCEAL8 ZNF140 HDAC10 SOX4 TSC22D3 PRDM16 UBE2B LIN28A FOSB ZKSCAN1 TEAD4 POU3F2 NFX1 MBNL3 DMRT2 YY1 USF2 ZNF446 BRD3 FOXJ2 SOX10 SYAP1 LDB1 MYCN TP73 ANKHD1 GMEB2 BRPF1 ZNF202 NPM1 MEN1 SMARCAL1 IRF4 MITF DPF1 RUNX1 NR0B1 SCAND3 ZNF280D RGCC CHEK2 KLHL41 OLIG2 ZNF597 MED7 PRDM13 ZNF189 PDX1 KCMF1 ZNF701 ZNF354B GRHL1 PIKFYVE IRX2 KLF7 ZNF467 RIGI ZNF334 DR1 QKI ZKSCAN2 E4F1 BBX PLAG1 ZNF169 ETV6 ID3 RXRB ETS2 ZNF570 TFCP2 THRA POLE3 MYCL NR2C1 SMURF1 MAZ ZKSCAN7 RNF20 ZNF746

Column: supp_gr.275472.121_Supplemental_Table_S7.xlsx-SuppTable6-Supplementary_Table_6_PBM_experiment_conditions
Caption: Supplemental Material
Genes (23): YY1 FOXN1 VENTX NRF1 FOXA3 ZNF200 RUNX2 NKX2-5 POU5F1 PAX3 KLF1 ESR1 FOXR1 CEBPB SOX2 GATA4 FOXM1 HESX1 TF ZNF143 HNF4A USF1 FOXI1
